Paper: PMC12688483
Source: Rummagene, which extracts columns of genes from supplementary tables. Genes are given as human symbols even where the study used another organism, and not in the table's order.

Column: jtd-17-11-9670.nxml-Table_3-Oncogenic_alteration
Genes (8): BRAF ROS1 KRAS ALK MET ERBB2 EGFR RET
